Paper: PMC3997025
Source: Rummagene, which extracts columns of genes from supplementary tables. Genes are given as human symbols even where the study used another organism, and not in the table's order.

Column: fphys-05-00130.nxml--Transporter
Caption: majority of studies of pHi dysregulation in cancer have focused on the Na+/H+ exchanger NHE**1**  Summary of the reported data on HCO−3 transporting SLC4 and SLC26 family transporters in cancerSLC4A1SLC4A2SLC4A4SLC4A7SLC26A2SLC26A3SLC26A4
Genes (7): SLC26A3, SLC4A2, SLC4A1, SLC4A7, SLC26A2, SLC4A4, SLC26A4
